Source: Rummagene, which extracts columns of genes from supplementary tables. Genes are given as human symbols even where the study used another organism, and not in the table's order.

Genes (8): C4A, C3, C6, C7, C12orf57, C9, C2, C5
Column: 97320630013008.nxml--S_No
Caption: we also analyzed the interactions of methionine analogous Library’s top ranked inhibitors against MetRSBm (**Table 5**)  Top scoring 10 potential inhibitors from Methionine analogus against MetRs-BMC1C2C3C4C5C6C7C8C9C10

Paper: PMC5405087
